Gene lists read by software from the paper's tables and supplementary files (Rummagene). Names were converted to human gene symbols, whatever the organism studied; row order is not kept.

Genes (6): LCT, DYNLL1, GC, SH3BP5, MERTK, CCL16
Column: 12863_2014_Article_108.nxml--Unnamed_0
Caption: Results from within population substructure through Admixture analysis, considering a range of **2**  Genetic differentiation between population pairs measured using F stPINCOMSABVDBCHICASMERSAWLACLEC

Paper: PMC4197223
